Paper: PMC9483738
Source: Rummagene, which extracts columns of genes from supplementary tables. Genes are given as human symbols even where the study used another organism, and not in the table's order.

Column: mmc1.docx-2-Unnamed_0
Caption: Multimedia component 1
Genes (8): KLRC1, CD96, KLRC2, KLRK1, B3GAT1, TIGIT, CD8A, CD226
